Paper: PMC3873995
Gene lists read by software from the paper's tables and supplementary files (Rummagene). Names were converted to human gene symbols, whatever the organism studied; row order is not kept.

Column: pone.0084450.s003.docx-0-Unnamed_0; pone.0084450.s002.docx-0-Unnamed_0; pone.0084450.s004.docx-0-Unnamed_0
Caption: detected, with a p-value of 0.02, OR 1.91 (95% CI 1.11–3.28) for SNP rs11889341 (**Table S2**)  Case-only association analysis in cohort I (DOCX)  Click here for additional data file
Genes (8): BLK, CARD11, IRF5, PMS2, STAT4, ITGAM, TNIP1, IRAK1
